Paper: PMC8968490
Source: Rummagene, which extracts columns of genes from supplementary tables. Genes are given as human symbols even where the study used another organism, and not in the table's order.

Column: WJG-28-1220.nxml--Unnamed_0
Caption: group respectively. These values are comparable to those reported for CRC screening by FIT test[**1**]  Comparison of tested colorectal mucus biomarker performance for colorectal cancer detection versus groups of asymptomatic control subject and patients with abdominal symptoms (based upon receiver operating characteristic curve analysis)HaemoglobinCRPTIMP1M2-PKMMP9PADI4EGFRCalprotectinEDN
Genes (6): CRP EGFR MMP9 PADI4 RNASE2 TIMP1
